Gene lists read by software from the paper's tables and supplementary files (Rummagene). Names were converted to human gene symbols, whatever the organism studied; row order is not kept.

Genes (52): MPO, CCDC50, DUSP1, IL1B, PLAC8, DERL3, TNF, IL2RA, CD83, KIT, STMN1, CCL4, CD74, CD3G, HMGB2, KLRB1, CXCL8, VPREB3, ICA1, FOS, IFNG, HLA-DRA, S100A8, LYZ, CST3, CD4, CPA3, ANKRD28, CD14, IL32, IL7R, IL2, CD3D, IRF7, CCL5, CD19, CLEC10A, ID2, MKI67, FOXP3, IL1RN, BANK1, MZB1, CD163, TOX2, HLA-DRB1, CD69, CD9, B3GAT1, CD8A, CXCL2, PLAUR
Column: DataSheet1.csv--Cell_marker

Genes (26): APP, ALCAM, IL16, TNF, SEMA3F, CD22, ICOS, LCK, CRYGC, CD6, PTPRC, FCER2, NAMPT, CD80, CD40, ITGB2, MPZ, CD86, THBS1, SELPLG, CD99, IL1A, TNFRSF9, TNFSF13B, CD274, MIF
Column: DataSheet2.csv--pathway_name

Genes (250): GTF2I, NACA, PXK, CD48, NEMF, ZFAND6, LNPEP, BCAS4, TNFRSF13C, SP140L, SKAP2, ELK4, BLOC1S2, SMDT1, PARVG, ERICH1, DDIT3, TSPAN13, GPSM3, LYSMD2, CCDC50, ZCCHC7, TOMM20, ZBTB10, NIBAN3, SKIL, PDLIM1, QRSL1, UTRN, SMIM14, BBX, MORC3, CKS2, HSPA4, MKNK2, PLEKHO1, TAPBP, NGLY1, ADD3, MAP3K1, CD72, TAGLN2, SPIB, MOB1A, RABEP1, COBLL1, ZNF24, PLEKHF2, FAM3C, TMPO, KLHL24, FCRL1, VPS37B, POU2F2, HLA-DRB5, LIMD2, TXNIP, DENND4A, ATP2A3, CALHM6, NOP53, EIF3F, BLNK, GPR18, PNISR, MGAT5, NIPA2, RUBCNL, LYL1, MIS18BP1, TRIM44, RHOB, LDLRAD4, NR4A1, TSPAN33, CD47, LRRFIP1, SLC25A6, ITSN2, ZNF721, GDI2, HLA-DRA, FCHSD2, MDM4, SYS1, LAT2, OSER1, HLA-DRB1, MYCBP2, PKIG, EIF3E, NSD3, PTPRCAP, LY86, CD83, WASHC4, ATP6V0D1, EEF2, TAF1D, SCAF11, MAML2, PLEKHJ1, DENND3, ATP2B1, HLA-DMA, CD82, HLA-DPB1, POLR1F, SSH2, P2RX5, TNFRSF13B, RCSD1, RABEP2, TMEM131L, NBEAL1, CNTRL, SNX29, CXXC5, RASGEF1B, EIF1B, SH3BP5, IER5, PCMTD1, STX7, CTSS, FAM13B, RHOQ, SAV1, EZR, LY9, HHEX, UBXN1, EIF3L, DBNL, COPA, GAPT, PFDN5, MEF2C, SNX3, HLA-DPA1, ECHDC1, PTPN6, DAZAP2, BCL10, NFKBID, SNAP23, WSB1, RAB30, ADAM28, IRF8, RGS19, MICAL3, MAP4K4, RACK1, MOB3A, AIDA, EIF3D, PLAC8, DAPP1, VAV3, MIDEAS, ACAP2, CHORDC1, OTUD1, LTB, HLA-DQA1, FAM76B, AFF4, ZNF791, CYFIP2, CCDC32, RALGPS2, SYPL1, CNPY3, EIF2S3, PIK3AP1, FGD2, BCL11A, PAX5, UXT, RNASET2, SELENOH, MARCKSL1, DDX27, DMXL1, IFT57, SH3BGRL, RIPOR2, CD19, H3-3A, PPP1R14B, RAB11FIP1, ANKRD44, ARL4A, HLA-DQB1, ARHGAP24, SNX2, RCN2, AFTPH, COMMD6, OGA, CD79B, BIN1, VASP, REL, BTF3, TRIM38, TPD52, NSA2, STAG3, FCER2, TMEM243, TUT4, ARPC3, VPS13C, BLK, STRBP, RIC3, GGA2, SHOC2, MTSS1, CREBRF, IRAG2, ANKRD13A, TOMM7, FCRL2, NIN, FCMR, VPREB3, HLA-DMB, HLA-DQA2, PILRB, CSNK1G3, ANAPC16, RASGRP2, SEL1L3, CYB561A3, SINHCAF, AFF3, WASF2, OFD1, SYNGR2, MAP3K8, TCOF1, EEF1B2, CMTM6, IL16, DNAJC10, PHACTR1, SIPA1
Column: DataSheet3.csv--Macrophage-Marker

Genes (231): ROBO1, IFI30, THEMIS2, TGFBI, ELK3, CD274, MLKL, RHOH, CLMP, KLF7, MSN, DYSF, FCGR2B, FN1, CD86, MMP2, NCKAP1L, CD180, RAB8B, GPR65, EDNRA, GXYLT2, CEP170, STAP1, FPR1, PLXNC1, FFAR2, CCL2, CCDC69, TREM1, SLC41A1, IL1R1, SH3PXD2B, CYTIP, FUT8, S100A9, FGFR3, CHAD, SPARC, FRMD1, MMP12, IL13RA2, RIPK2, FKBP11, CLEC6A, APBB1IP, SRGN, STEAP4, CXCL5, COL1A1, TIMP1, KLHL6, GPR183, OLFML2B, SERPINF1, KLHL5, PROK2, PACS1, CATSPERB, PXDN, MZB1, CXCL10, PREX1, TAGAP, TSHZ2, NXPE3, GMFG, SLA, FLI1, EMP3, FCGR3A, LCP2, DRAM1, CRISPLD2, IFITM2, LILRA6, LILRA5, CDH11, PIM2, MAGI1, CHI3L1, PMP22, PXDC1, DOCK8, COL6A3, LY96, WIPF1, MSC, PLK3, TFPI2, CHN1, TNFSF13B, SCIMP, TNFAIP2, ITGAX, S100A12, HCLS1, HOXB5, IFNAR2, GLT1D1, LAMA4, ADGRE2, ANGPTL2, COL12A1, SAMSN1, CCL3, ARHGEF37, CXCL8, PDCD1LG2, ICOS, NID1, COL5A2, ICAM1, CCR1, CD80, DENND5A, KCNJ15, IL18RAP, GBP5, SELPLG, LY6E, CDK14, IKZF3, S100A8, IRAK3, MMP10, HCAR2, MMP9, TRPS1, GEM, LILRB2, LCP1, LAX1, C1orf115, FCGR2A, TNC, ANGPT2, GLT8D2, MNDA, FMNL1, FMNL3, SULF1, MFGE8, ARHGEF6, FCER1G, PTP4A3, CCL4, SLAMF7, ARHGDIB, PI15, RAB31, CALU, CSF3R, CD27, IL1A, HAPLN3, CEP128, MX2, ICAM2, TNFRSF17, KRT12, ADGRE3, CXCL13, RASGRP3, ELMO1, KIRREL1, PCOLCE, STX11, RIPOR2, TMEM131L, OSM, TNFRSF9, GLCCI1, AIFM3, IGSF9, CD109, NCOA7, DOCK11, FKBP10, ANXA5, SACS, CLEC4E, ASAP1, FCRL3, VCAM1, MEDAG, DNAJB9, OSMR, RNF152, CTLA4, LAMP3, SEMA7A, CXCR1, LILRA1, GZMK, IGSF6, HSPA13, PEA15, SLAMF1, IL1RAP, IL24, CHI3L2, MMP14, SELE, PRRX1, GIMAP4, TMEM71, CASP4, PHLDA1, ITGA5, RASGRP1, SERPINB9, P2RY8, COL1A2, CXCL6, IKZF1, SLAMF6, TNFSF8, P2RY13, RASSF5, HCAR3, KCNA3, FDCSP, SLC6A6, LBH, SRPX2, CAVIN3, IL1RN, DERL3, IL2RA, CYTH4
Column: DataSheet3.csv--WGCNA-Gene

Genes (185): RPL26, LPGAT1, SMC6, SP100, RPL12, RPS15, RPL31, ERP29, SESN3, PLEKHA2, MBD4, RPL13A, DDX21, SWAP70, CDC40, SYK, NAP1L1, ATF7IP2, TRA2B, ST6GAL1, KDM4B, CCR6, NUP88, CDKN2D, FOXP1, PHF20, RPSA, RPL34, ID3, DGKD, RPL36, RPL27A, CD40, PHKB, STK4, RPL5, KDM6B, RPS16, RPS12, RPS6, BCL2, CIITA, RPS20, ADK, RPS27A, STAT6, POLD4, PTK2B, PARP14, RPS9, CD52, RERE, PRKD3, RPL36A, MYC, RPL18A, UVRAG, CTSZ, YPEL5, CHD7, TUBA1A, LMBRD1, RPS7, SF1, RPL15, UBA52, BASP1, RPLP2, RNMT, DRAM2, HVCN1, PLCG2, MARCKS, CHD9, RPL4, TNRC6B, CWF19L2, CSK, STK17A, CD74, YBX3, BOD1L1, TAF7, UGCG, TRAF5, ADD1, RPL8, PNN, NUDT3, RPS11, RPL27, NCOA3, RPS2, KDM4C, SETX, RPS18, ZBTB20, RPL30, NCF1, CREB1, RPS3A, NT5C, NT5C3A, ATF7IP, PDE7A, RPL38, FAU, SET, RPS5, CHCHD10, BACH1, SMARCB1, RPS29, PMAIP1, UPF2, RPL14, RPL7A, PIKFYVE, RPL17, RPS27, RPL37A, APEX1, RPL21, PAWR, SDE2, RPL11, SETD2, RPL7, SIK1, RPL39, RPS3, RPS28, ZDHHC21, RPL9, SMCHD1, RPL37, MTPN, RPL29, PRDM2, RPL19, PPP3CA, RBM38, CD55, MT-ND4L, RPS14, RPL3, RPL32, RNGTT, SETBP1, TGFBR2, SYF2, ARID1B, RPL18, APPL1, RPL35A, ALG13, RPL23A, RPL10A, RPS10, KLF2, VPS35, RB1, RPS13, RPS21, IDI1, PPM1K, RPS4Y1, GRB2, RPS23, PARP1, RPL22, RPS25, DCK, C1GALT1, FBL, GNG7, MEF2A, JMJD1C, RPL35, CHPT1, RPL23, RPS8, LSM7, LUC7L3, RPL22L1
Column: DataSheet3.csv--Macrophage-Marker_Metabolism-Gene

Genes (38): EAF2, MS4A1, TMEM156, CYSLTR1, P2RY10, CXCR4, TCF4, CD79A, ARHGAP15, PARP15, LYN, CD53, TLR10, FCRL5, CXCR5, BCL2A1, ANXA6, ORAI2, POU2AF1, CD22, CD37, EVI2B, BTK, TRIM22, SELL, SP140, SMAP2, ARHGAP25, TMEM154, DOCK2, SP110, EBF1, CD69, TCL1A, BANK1, AIM2, CNN2, LAPTM5
Column: DataSheet3.csv--Macrophage-Marker_WGCNA-Gene

Genes (138): SLC11A1, LAMC1, ETS1, PLEK, C1S, GFPT2, SERPING1, AQP9, NNMT, ITGAL, GLIPR1, PRPS1, RAC2, ALPL, VNN2, CEBPB, NCF2, BTG2, DSE, MMP3, THBS2, PDPN, AKT3, TLR6, LTF, ELL2, CD44, ITGB2, RGS2, DDR2, C1R, NAMPT, PTPRC, FPR2, C5AR1, APOBEC3G, TNFAIP6, CHST15, SNX10, CHST11, GUCY1B1, PTGS2, IL7R, PTAFR, KMO, GPX7, PRDM1, CYP7B1, LGALS1, CD38, ALDH1L2, LOXL2, TDO2, GREM1, C3, ADA2, XBP1, ST3GAL2, ENPP2, JUNB, BGN, FGF2, LILRB4, PLAU, KYNU, MGAM, CCDC88A, BCL6, WNT5A, HIF1A, PLA2G7, IL1B, IL33, C4A, CXCR2, PKIB, ACSL4, PDGFRB, LEF1, FAP, RGCC, G0S2, PFKFB3, ITGB3, SMOX, MME, IRF4, TNFRSF11B, VCAN, INHBA, IL6, PDE4B, CSGALNACT1, CEMIP, GUCY1A1, LOX, FBN1, FYN, ADAM19, SOCS3, ACSL1, FADS1, STC1, INPP5J, MMP1, TLR4, ALOX5, CCL19, DCN, JAK3, LUM, ST8SIA4, CGAS, IGFBP5, SYT11, SLFN11, SLC7A5, SPP1, CLU, CSF2RB, ENTPD1, IL10RA, SERPINE1, SEC14L1, CTSK, CSGALNACT2, TGFB1, VIM, ATM, LRRK2, NR4A3, SOD2, OSBPL3, THY1, S1PR1, IER3, COL3A1, HGF
Column: DataSheet3.csv--Metabolism-Gene_WGCNA-Gene

Genes (13): INPP5D, PRKCB, SLC2A3, CORO1A, CR1, CCR7, CYBB, CTSH, IFI16, RASSF2, ELOVL5, NCF4, CR2
Column: DataSheet3.csv--Macrophage-Marker_Metabolism-Gene_WGCNA-Gene

Genes (1057): LBH, ALDH1L2, CMBL, LEF1, ZNF704, TMT1A, ABCG2, LILRA6, CAV1, CHAD, IL33, PHYH, B3GALT1, SOCS1, DUSP6, CCL2, ANPEP, LCN2, IL18RAP, MGP, ABCB1, HNF1B, FMNL3, NXPE2, MT1A, TM6SF2, PLK3, GABRP, PTPRM, SERPINB5, PMP22, CFB, CHN1, ABCC9, FER1L6, PLEKHG6, ALDOB, ARHGEF6, EAF2, TSPAN7, CYP4F2, TNFRSF9, LYN, ASAP1, MATN2, SYT11, FERMT2, CFI, DUOXA2, DAPP1, STXBP1, FRRS1, ITGA2, NHSL1, NXPE3, FLI1, FGFR2, GLRA2, EMCN, KLF7, ACSF2, DKK1, PACS1, SLC9A3, TCIM, MCAM, SLC51A, GLB1L2, PLS3, SLC37A2, LCP1, GLIPR1, OSMR, PLK2, MAGI1, HLA-DPA1, STAP2, SLC51B, AKR1B10, XBP1, FGF7, CNTN4, ENPP1, CD86, OSBPL3, IGSF9, GUCA2A, ASB13, UGT2B10, IL24, CSGALNACT2, AGPAT4, KCND3, LAMP3, RMDN2, RNF152, DOCK2, VIPR1, EDN1, RHOU, CXCR1, FSIP2, S100A12, UGDH, RASGRP1, ACVR2A, AQP11, MPP7, TNIP3, PRDM1, LAX1, IDO1, COL12A1, IFITM2, ERG, EPHX2, SLC6A19, STRIP2, FOSB, FKBP10, FCGR3A, GPR160, DDIT4, SERPINB7, SLCO4A1, MIER3, CCL19, CA2, BANK1, ITGA5, SLC25A20, SOD2, PHLPP2, IFNAR2, DUOX2, FOXP2, SLC9A7, CDHR5, VIL1, NAT2, MT1F, IFT74, FDCSP, SPARC, SLC9A2, MTM1, EPB41L4B, CXCL1, FLT1, GHR, STEAP4, IL10RA, CXCL8, ST3GAL2, NRG1, GREM1, KCNK5, EDN3, FCN3, TMEM236, MYEOV, OSM, BCL2A1, CXCR2, MS4A8, C1orf115, CCR7, SH3PXD2B, PARP15, AQP8, SRI, PDK2, TMEM154, CD53, ARHGDIB, CDH5, FMO5, GBP5, PARP8, CNTN3, SUGCT, ZBP1, MAST2, SLC16A14, NXPE1, DSG3, ADGRL2, SOCS3, BST2, C3, CCL21, FGFR3, OTOP2, STX11, THEMIS2, CCL4, CCR1, ZNF429, TCF4, TNFAIP6, FAP, IFITM1, ARHGEF37, SELP, LPGAT1, SLFN11, PDK4, SLC7A11, HIF1A, SLC6A20, GPD1L, TGM2, TTPA, PTPN13, FCRL5, SERPINF1, NAPEPLD, CAVIN3, SATB2, HEPACAM2, F3, PLA2G7, PI15, RHOH, CRISPLD2, PSAT1, DOCK11, CDKN2B, LOX, TRIM36, CDH11, PRLR, NCF2, EIF5A2, CXCL10, GFPT2, BDH1, ACKR2, ARHGAP15, PTGS2, ME3, PLEKHS1, FADS2, STC1, INSC, DPP10, C4BPB, SLC16A1, MYO1D, SPCS3, P2RY10, TM4SF1, FPR1, SNX30, PDE6A, ADAMTS1, HPGD, ATP23, PKIB, CD180, SELPLG, TRABD2A, SAMD13, CHI3L2, IL1R1, ADGRF5, AIFM3, FCGR2A, CIPC, SLC39A5, SLC17A9, TUBAL3, VWF, B4GALNT2, CLMP, SAMSN1, RBMS1, SLC4A10, KLK6, IFI44, HSD17B11, SLFN5, HLA-DPB1, HHLA2, UNC13D, DNAJB9, CYP27A1, ARHGAP25, TNFSF13B, SLAMF1, TLR10, SLC22A5, NAMPT, FBN1, PXDN, RRM2, TMEM63C, TPK1, ARFGAP3, TESK2, SELL, RASSF2, REG4, MXRA5, ZFP3, OLFM4, CCDC69, MMP9, C1R, DEPDC7, BTG2, PREX1, GNG11, ZG16B, PTAFR, COL1A1, S100P, RUNDC3B, CD82, NCF4, SLAMF6, SCNN1B, ENTPD5, CHAC1, WIPF1, NR1I2, ADH6, STAT1, RASSF5, PLEK, FMNL1, GNA15, CNGA1, CREB3L2, ACAT1, MCOLN2, STRADB, POU2AF1, NR4A2, IL13RA2, CTLA4, STAP1, SEMA5A, CR1, CD55, CD109, TGFB1, EGR1, CA4, CAPN13, PDCD4, PADI2, LILRA1, NMT2, SETD9, ADA2, GSTA1, TRIB2, G0S2, PAQR5, GRAMD1C, NUCB2, TMEM72, GBP4, MARVELD3, CCDC88A, SLC16A4, PPARGC1A, KRT12, TSPAN6, RGS2, CLU, XK, CD274, DOC2B, CYP4X1, DENND5A, TMEM45A, DCN, HNF4G, SLC19A3, UNC5CL, SLC26A2, PTPRC, TMEM156, RAPGEFL1, NIPAL1, HSPA13, TNFSF8, PHLDA1, CEP170, S100A8, ACSL1, PARP9, CYTIP, GRAMD2B, PDE8A, CYP3A4, MAPRE3, RETSAT, ATM, HMGCS2, TLR6, INPP5J, RIPOR2, PIGZ, ENC1, PKDCC, HSD17B2, TMEM92, ERO1A, CXCL5, SLC35G1, CXCR5, IL6, TNFRSF17, RHOJ, COL3A1, XAF1, SLC17A4, NUDT7, PLPP1, MTHFD2, BNIP3, TNC, MT1E, HOXA6, ZDHHC23, ALPL, CES2, LPCAT1, TMEM220, SERPINE2, LEAP2, ZNF57, SEMA7A, KLK10, CYYR1, ABCD3, TDP2, UGT2A3, INPP5D, MAB21L3, MUC5B, APOL1, S100A11, FZD5, MCTP1, ANO5, ADGRG6, REG3A, IQGAP2, SLC2A3, RMND5A, SLC36A1, EXPH5, KLHL5, LYZ, CEP128, CD177, GLCCI1, KYNU, RGS1, IKZF1, MMP14, APOBEC3G, ITGAX, ANGPTL4, IFI16, SLC41A1, SP140, HOXA5, CYP2B6, CPA6, SERPINA1, FNIP2, ANKRD22, SRD5A3, ELMO1, DEFA6, THBS2, TFPI2, CREB3L3, SLC22A23, CHP2, CHST15, CHPT1, FFAR2, TTYH3, NR4A1, FKBP11, AZGP1, CORO1A, NPY1R, SLC38A5, ALDH1A2, LGALS2, FAM162A, MFGE8, EMB, CNN2, TRIM22, CYBB, KCNJ15, VSIG10, BGN, CASP5, ARHGEF9, MMRN1, REP15, KRCC1, MAOA, CD80, OLFML2B, VSIG1, NPSR1, PSD3, RPS6KA2, CCDC3, PLCD3, HEG1, RETNLB, TMEM163, BMP3, TLR4, ENKUR, GJA1, PAG1, SULF1, PECAM1, FAHD1, ANXA6, SELE, ADM, CYP7B1, GALNT12, DMBT1, COL4A1, TNS4, SLC6A14, FCER1G, TM4SF18, HOXA2, PLCD1, JUNB, ASPHD2, CNNM2, ERRFI1, TIMP1, IRF4, LPCAT3, ZNF91, DSE, IFI30, HOXB5, SULT1A2, CTSH, PRR5L, THRB, CXCL6, EPHA2, SERPINA3, RPS6KA6, TRHDE, HGF, ETS1, DOCK8, GUCA2B, CD37, DRAM1, PTGR1, HSD3B2, NR4A3, TMIGD1, RNF157, VLDLR, CDC25B, PDCD1LG2, CLCN2, NTRK2, CEBPB, CCL18, CXCL9, HCLS1, KCNA3, TAGAP, FOS, SLC4A4, JAM2, C1orf210, ASRGL1, KDR, MUC1, IFIT3, ICOS, ITGAL, RNF128, ADGRF1, SLC3A1, DHRS11, SLC28A3, LUM, LILRB2, GUCY1B1, TEK, MNDA, TBXAS1, C4BPA, NID1, ACADM, ITGB3, COL4A2, EDNRA, KLK1, CXCL3, HAVCR1, C1S, CES3, RASGRP3, ST8SIA4, MS4A1, ACKR4, LAMC1, AREG, VCAN, CYP2S1, EDIL3, DERL3, IFITM3, S1PR1, WNT5A, ABCA12, SLC16A9, IRS1, ST3GAL1, HTR1D, TMED6, NAALADL1, NNMT, PDE3A, IKZF3, EBF1, MYO1A, CNTFR, CNKSR3, LAPTM5, FRMD1, MT1G, SAMD9L, CPT1A, BHLHE40, SCIN, PTPRR, MZB1, GNA11, ACADS, IER3, IL1B, PBLD, TMT1B, OAS2, IL1RAP, HAPLN3, USP30, SLCO4C1, SP110, PEA15, CCNJL, SLC13A2, NRG4, CGAS, SLC23A1, GXYLT2, PCOLCE, SCIMP, CCL20, S100A9, RAVER2, SLC25A23, NFKBIZ, LTF, ICAM1, FGF2, SLC30A10, SLC25A34, FCGR2B, TMEM171, FMO4, CR2, RGS5, XDH, ADAMTS9, APBB1IP, ENG, TINAG, RIPK2, CWH43, IFI44L, CKB, LIPG, GIMAP4, FUT8, CHST11, LRP8, CLCA1, CD38, SNX10, A1CF, APPL2, BIRC3, CLDN1, HSD11B2, CSF2RB, ENTPD1, CDHR1, SPINK4, PLXNC1, PRRX1, LHFPL6, VIM, CYSLTR1, TCN1, TNFAIP2, NAAA, CATSPERB, C5AR1, SLC7A5, MMP10, RNF213, MLKL, SELENBP1, FN1, SMAP2, CAV2, FABP2, CD69, IL7R, PRDX6, LAMA4, CAPN9, F2RL2, CA1, SEC24D, CASP1, ANXA1, JAK2, CD44, PDE4B, CHN2, ADH1A, CSF3R, TMCC3, KLHL6, MSC, SLC1A1, PTP4A3, GPR65, FADS1, LRRN2, ACADSB, PITPNC1, TNFRSF11B, CXCL2, GCNT2, TFF1, PDP1, APLNR, SCN9A, ACSL4, MT1H, MMP7, AKAP1, TCEA3, SLCO1B3, FPR2, SRGN, MEDAG, BTK, GABRA2, ETFDH, SERPINE1, NAALADL2, NHEJ1, MT1X, SLC20A2, LCP2, SPP1, ADGRE2, LIPC, SERPING1, P2RY1, CALCRL, GLT8D2, SERPINB9, IL1RN, PLA2G2A, SACS, MGAM, PIM2, AGT, SCUBE2, ADGRL4, ANGPTL2, TMTC1, FYN, CLYBL, NIPSNAP3A, DUSP10, COL1A2, SGK2, UBD, SPARCL1, USP2, CTSK, TRPS1, MTMR11, GPRC5B, CROT, CDH3, CFH, LDHD, DDR2, EFNA1, ELK3, SLA, CDC14A, IGFBP7, PPP2R3A, BEST2, ICAM2, RND1, NMUR2, SMPDL3A, CD74, HCAR2, PLA1A, SRPX2, CD34, SCD, TSHZ2, MME, CXCL13, GPR39, TCL1A, TM4SF20, TREM1, DEFA5, GPR183, CAVIN1, CTSE, BACE2, CLEC4E, CLDN8, ELL2, REG1A, CLEC6A, CEMIP, PROK2, HBEGF, PODXL, HNMT, PDGFRB, CD79A, MEP1A, CD27, PDIA4, PI3, PDPN, P2RY13, PTGDR, PLCE1, PARP14, PDZK1IP1, P2RY8, CSGALNACT1, CD22, ANO6, NR1H4, CARD6, LRRC31, TGFBI, SEMA6A, ACVR1C, CA12, TRPM6, LPIN1, ITGB2, VCAM1, CHI3L1, AQP9, TMEM38B, NXPE4, NOS2, MMP3, CYP4F12, ADGRE3, IGFBP5, PCDH20, LRRC75A, CYTH4, CD93, IHH, PRR15, GMFG, ADGRA3, PFKFB3, MOGAT2, LGALS1, PCCA, GBA3, COL15A1, HCAR3, SAA2, KDELR3, ACSS2, ARHGAP29, IRAK3, ISX, C2, GLT1D1, SYTL2, IFI6, STS, CXCL11, DYSF, ART3, AKT3, GPX7, CA7, MX2, ME1, SLC23A3, MCUB, MEP1B, HPGDS, NCKAP1L, NDRG2, HOXA7, LILRB4, PALMD, DDC, IL1A, PRKG2, LILRA5, PSMB9, CALU, IL2RA, GEM, TRIM40, ORAI2, GUCY1A1, ZC3H12A, KMO, CCL3, ROBO1, SLC10A5, PXDC1, SLC6A6, SLC11A1, LRRC19, LRRK2, CASP4, DUSP4, SLC38A4, VNN1, SEC14L1, BDH2, PIK3R3, MT1M, AHCYL2, PLVAP, PRKCB, PCK1, CXCR4, PLAU, BCL6, GIPC2, ADH1C, HLA-DMB, AKAP19, BEST4, BRINP3, PLAUR, PCSK5, LY96, UGP2, F2R, EMP3, MSN, SLPI, ADAM19, ABAT, CLCA4, LOXL2, ELOVL5, IGSF6, VNN2, ARHGAP44, CCL24, ZG16, PRPS1, MS4A12, TFPI, ENPP2, ANGPT2, THY1, WSCD1, SLAMF7, JAK3, TMEM37, XPNPEP2, ALOX5, SAA1, SPNS2, PCDH17, SMOX, TRIM29, HOOK1, REG1B, KIRREL1, ANXA5, AIM2, RGCC, EVI2B, MMP1, NCOA7, GMPR, FCRL3, SPMIP4, RAC2, TMEM131L, LDB2, TDO2, GPX8, MMP12, ACOX1, SERPINB3, TMEM71, PCSK1, SDR16C5, CDK14, RAB31, GZMK, PLA2G12B, PPARG, MMP2, COL5A2, HTR4, INHBA, LY6E, SLC5A1, C4A, RAB8B, STOM, COL6A3, SLC26A3, SLC26A4
Column: Table4.xlsx-Sheet1-Unnamed_0

Genes (420): RASGRP3, RASSF2, SMOX, CTSK, GBP5, CHN1, THBS2, FYN, LAMA4, CXCR5, C1S, TRPS1, SELL, EDNRA, ATM, ELOVL5, ARHGEF6, CTSH, COL1A2, PACS1, GIMAP4, ICAM1, C5AR1, CLEC4E, FDCSP, CXCL6, ANGPT2, ROBO1, SLC2A3, LRRK2, DNAJB9, PXDN, FN1, SELPLG, LILRA1, PRKCB, KMO, FBN1, S100A8, COL6A3, CLMP, CXCR1, CYTIP, IL10RA, PLAU, TNFRSF17, GXYLT2, LOX, PDGFRB, FPR2, RIPK2, ALPL, INPP5J, APOBEC3G, IL7R, ENPP2, TDO2, BCL6, LY6E, TFPI2, MMP12, SERPING1, PTP4A3, C3, MFGE8, PTAFR, KRT12, CYP7B1, BCL2A1, LILRA6, RASGRP1, CD37, TCF4, BGN, FPR1, DCN, COL1A1, ITGAL, FCRL5, COL5A2, IKZF3, CD53, SP110, INPP5D, SMAP2, LILRB4, BTK, GLT1D1, RNF152, CCL4, IGFBP5, ADGRE3, PTGS2, OSM, PLA2G7, CSGALNACT2, FMNL1, COL3A1, IRF4, PDE4B, RASSF5, FCRL3, SP140, TIMP1, EBF1, CD69, MLKL, FCGR2B, IL1RN, CHI3L2, PLEK, CD80, DYSF, PI15, HGF, TMEM156, CYBB, DSE, CLEC6A, TLR6, NCKAP1L, EVI2B, S100A12, SPARC, ALOX5, S1PR1, SLC11A1, DENND5A, TSHZ2, ADA2, S100A9, P2RY13, PRRX1, HIF1A, SH3PXD2B, CD180, LYN, WNT5A, SLC7A5, MMP1, MX2, C1R, CD38, GEM, ICAM2, CXCR4, RHOH, ALDH1L2, CHAD, WIPF1, IL13RA2, CD79A, FLI1, XBP1, PHLDA1, AIM2, IFI16, P2RY8, NID1, ENTPD1, FUT8, SRGN, ARHGEF37, GLT8D2, JAK3, IGSF6, CDH11, CD109, STC1, AIFM3, CD274, IFI30, CHST15, MGAM, SACS, SYT11, MS4A1, CHST11, JUNB, GLIPR1, KLHL6, HAPLN3, MSC, TNFSF8, TMEM154, ELK3, FKBP10, GPX7, MEDAG, VCAM1, BTG2, COL12A1, KLF7, PLXNC1, NAMPT, CEP170, PXDC1, CCR7, NCOA7, MAGI1, TREM1, ARHGAP25, THEMIS2, LTF, LOXL2, CD27, CCDC88A, IL1R1, SAMSN1, ICOS, LBH, DOCK2, LGALS1, G0S2, ST8SIA4, FAP, PDCD1LG2, HCAR3, KLHL5, SOD2, IL1B, ITGB3, ARHGAP15, SLFN11, ETS1, NNMT, IFNAR2, SEC14L1, CGAS, GLCCI1, HCLS1, ARHGDIB, SLC41A1, LAX1, SERPINB9, TMEM71, ASAP1, PLK3, IL1RAP, SERPINF1, TNFRSF9, CR2, LILRB2, STX11, VCAN, MMP9, STEAP4, LCP2, IKZF1, TGFB1, IL6, FFAR2, ANXA6, FRMD1, SNX10, TNFAIP2, VIM, THY1, FCER1G, IER3, NCF4, ELMO1, CXCL8, CCL3, DDR2, CATSPERB, DOCK11, ORAI2, GPR183, ANGPTL2, TMEM131L, GZMK, SELE, GPR65, AKT3, SCIMP, ELL2, IL1A, CNN2, PRPS1, TLR10, CD22, ANXA5, CD86, MSN, LAMP3, RAC2, CXCR2, CXCL10, OLFML2B, KYNU, P2RY10, LCP1, CRISPLD2, BANK1, CASP4, PEA15, EMP3, PROK2, CEBPB, GREM1, SEMA7A, CCR1, IL33, LILRA5, IFITM2, PDPN, RAB8B, MZB1, ACSL4, IL24, CALU, CTLA4, CSGALNACT1, LAPTM5, STAP1, CR1, KIRREL1, SLC6A6, LUM, FMNL3, MMP2, LY96, CXCL13, AQP9, CD44, MME, TCL1A, SLA, PARP15, RAB31, DRAM1, GMFG, CXCL5, NXPE3, POU2AF1, FGF2, OSMR, RGS2, DOCK8, ADAM19, NR4A3, TNC, NCF2, C4A, TNFRSF11B, INHBA, CLU, PMP22, HOXB5, RGCC, IL2RA, FCGR3A, PREX1, LEF1, CYSLTR1, MMP10, EAF2, CEMIP, RIPOR2, GUCY1A1, SLAMF7, CSF3R, VNN2, ST3GAL2, PKIB, SLAMF6, SERPINE1, KCNA3, PCOLCE, CYTH4, OSBPL3, FKBP11, TGFBI, CEP128, FGFR3, CSF2RB, PIM2, PTPRC, TNFAIP6, TNFSF13B, CAVIN3, TLR4, CDK14, HCAR2, CORO1A, ITGB2, SOCS3, IL18RAP, SRPX2, ITGA5, IGSF9, SULF1, LAMC1, CCL19, SLAMF1, ADGRE2, MMP3, SPP1, PRDM1, PFKFB3, APBB1IP, HSPA13, IRAK3, TRIM22, DERL3, CCL2, ACSL1, KCNJ15, FADS1, MNDA, MMP14, FCGR2A, GUCY1B1, GFPT2, CCDC69, TAGAP, CHI3L1, C1orf115, ITGAX
Column: Table5.xlsx-Sheet1-Gene

Paper: PMC13581638
